Gene lists read by software from the paper's tables and supplementary files (Rummagene). Names were converted to human gene symbols, whatever the organism studied; row order is not kept.

Genes (354): ADH4 AEN AGPAT2 AK4 ALDH7A1 AMIGO3 AMY2A ANKRD36 ANO3 APEH APLNR APOD ARCN1 ARID1A ASPM ATP5MF ATP6V0C ATP6V1D ATP6V1E1 AWAT2 BAALC BLM BLVRB BMF BMPR1B BTK C11orf21 C12orf56 C19orf33 CADPS2 CBLB CBX8 CC2D1A CCDC80 CCDC92 CCL24 CCP110 CD19 CD5L CDC123 CDC16 CDC27 CDCA3 CDH6 CENPA CENPL CENPW CEP15 CEP55 CEP57L1 CHN2 CKMT2 CLIC5 COASY COPB2 CPN2 CPQ CPSF1 CRABP1 CRIP1 CRMP1 CUL3 CX3CL1 DCLRE1B DCTN3 DDX18 DDX23 DDX42 DEFB106B DENND5A DEPTOR DHDH DLGAP5 DLL3 DMRTA1 DMTF1 DNA2 DNAH9 DNAJA1 DNAJC13 DNAJC28 DNAJC30 DNAJC8 DRG2 DYNC1LI2 E2F1 ECM2 EIF2A EIF2S1 EIF3B EIF5 EIPR1 ELMO2 ERBB4 ERGIC1 EXO1 F2RL3 FABP4 FAM216A FANCD2OS FANCM FBXW7 FBXW8 FCRLB FEZF2 FHL3 FKBP1B FLII FLNA FTMT FZR1 GDAP1L1 GGNBP2 GHRL GINS4 GIP GIPC3 GLDN GLYATL2 GMDS GNAZ GSPT1 GTF2B GTF2IRD1 HBA2 HEPN1 HHIPL2 HINT3 HMGN1 HNRNPK HROB HSBP1L1 HSP90AB1 IFT38 IMPDH1 INCENP INSL4 IPO4 ITGA6 ITGB1BP1 KBTBD11 KDM5C KIF9 KIN KLHL32 KLK14 KNSTRN KRIT1 KRT1 LMO1 LMOD1 LRRC14 LRRC24 MAD2L1 MAEL MAPK15 MCCC1 MCM3AP METTL27 MGMT MICAL3 MIF MKLN1 MPPE1 MREG MRI1 MTOR MYBPC3 NCOR1 NDC80 NDUFA5 NELFE NENF NFKB2 NHEJ1 NIPSNAP3A NOAZFP NOP16 NPW NRDC NTSR2 NUMB NUP214 NXF1 OGA OPRPN ORM2 ORMDL1 OVGP1 PARP1 PARP2 PARP3 PARP4 PCDHA9 PCNA PCNT PCSK7 PDC PDCD5 PDLIM4 PDPR PFDN1 PIEZO2 PIK3CA PLPP2 POLD3 POLD4 POLE3 POLR1B POLR2H POLR2I POLR2L POLR3A PPA1 PPP1CC PPP1R15A PPP2R5E PPP4R3B PRKCD PRKCH PROP1 PRR13 PSMA5 PSMB2 PSMB4 PSMB5 PSMC1 PSMD14 PSMD5 RAB33B RAB5IF RABL6 RAD17 RAD9B RAET1E RANBP9 RBM20 RBM4B RBPMS RECQL4 RELCH RELL2 RGPD2 RGS11 RHBDL2 RICTOR RMND5A RNF115 RNF133 RNF144A RPA1 RPA3 RPL12 RPL21 RPL5 RPL7 RPLP0 RPS26 RPS27A RPS28 RPS4X RPTOR RRM1 RRM2 RUNX1T1 RWDD1 S100A4 SAPCD2 SCAMP1 SDHB SEC14L3 SEC24B SEC24D SFTA2 SGCB SGO1 SGPL1 SHANK2 SKA1 SKA3 SLC1A4 SLC1A5 SLC27A4 SLC30A8 SLC35B1 SLC45A3 SLC5A6 SLC60A1 SLC6A9 SLC7A11 SLC7A5 SLC8A3 SLC8B1 SMC2 SMC6 SMIM5 SNRPD2 SNRPE SNTN SNX13 SOWAHB SOX10 SOX13 SPANXA1 SPC24 SPC25 SPON2 SPRY1 SRSF3 SUPT16H SUPT7L SYCE3 SYT4 TAF5L TAPT1 TBX1 TBX6 TDRD15 TDRD3 TERF2 TMC1 TMEM169 TMEM205 TMEM255B TP73 TRAPPC8 TRIM15 TSPYL6 TSSK3 TTF1 TUBGCP4 TXNIP U2AF2 UBE2C UBXN2B UQCC5 USE1 UTP25 VPS13C XAB2 XRCC1 XRCC6 XRN1 YTHDC2 YWHAE ZNF23 ZNF274 ZNF37A ZNF491 ZNF687 ZNF83 ZNHIT6 ZSCAN10 ZSCAN23
Column: NIHMS2019545-supplement-7.xlsx-H82_veh_vs__AZD1775_in_vivo-gene_id; NIHMS2019545-supplement-7.xlsx-H82_veh_vs__cisplatin_in_vivo-gene_id; NIHMS2019545-supplement-7.xlsx-H82_veh_vs__both_in_vivo-gene_id

Paper: PMC11407228
